Paper: PMC12837907
Source: Rummagene, which extracts columns of genes from supplementary tables. Genes are given as human symbols even where the study used another organism, and not in the table's order.

Column: 12885_2025_15350_MOESM1_ESM.pdf-0-Gene
Genes (12): HDAC1, HDAC5, KAT2B, KAT6B, HDAC6, HDAC4, KAT6A, KAT2A, HDAC7, HDAC3, HDAC2, HDAC8
